Paper: PMC5731705 (part 1 of 2)
Source: Rummagene, which extracts columns of genes from supplementary tables. Genes are given as human symbols even where the study used another organism, and not in the table's order.

Column: pone.0189664.s004.xlsx-DN_vs_control-GO_0005615
Caption: categories centered on three primary themes, extracellular matrix, adhesion, and immune response (Table 3, **S2 File**)  Significant DE genes within enriched Gene Ontology categories.(XLSX)  Click here for additional data file
Genes (88): ABCA1 ABI3BP ACE ACTG2 ADAMTS5 AEBP1 AKR1B1 ANGPT1 APOD ASAH1 BMP2 C3 CCL2 CCL7 CCN2 CCN4 CFD CHI3L1 CLEC3B CLU COL14A1 COL15A1 COL7A1 COMP CPXM1 CPZ CRLF1 CSF3 CTSK CTSS CXCL2 CXCL3 CXCL5 CXCL6 DDR1 DPT ECM1 EDN1 EFEMP1 ENOX1 FAP FMOD GBA1 GDF10 GGH GRN H2BC12 HMOX1 HSPA2 HSPB1 IGF2R IGFBP2 IGFBP5 IK IL1B IL1RN IL24 IL4R KIT LMCD1 LOXL4 MFGE8 MIF NAMPT PCSK9 PDGFD PODN PTN PTX3 SEMA4B SERPINB2 SERPINB7 SERPINF1 SERPING1 SFRP1 SLIT3 SMPD1 SPOCK1 SPON1 SPON2 STC2 THBS4 TNFAIP6 TNXB VEGFC WNT16 WNT5A ZFC3H1

Column: pone.0189664.s004.xlsx-DN_vs_control-GO_0032501
Genes (277): ABCA1 ACE ACTG2 ACVR2A ACVRL1 ADAMTS5 ADCY3 ADCY7 ADM2 AEBP1 AGRN AKR1B1 AKR1C3 ALCAM AMPD3 ANGPT1 ANKH ANTXR1 APOD AQP1 ASPM AURKA BDKRB1 BDNF BMP2 BOC BST2 C3 CBX5 CCL2 CCN2 CCNB1 CCNB2 CCNYL1 CENPE CENPF CHI3L1 CIT CLEC3B CLU CNGA3 CNTNAP1 COL11A1 COL15A1 COL5A3 COL7A1 COL8A2 COMP CRIM1 CRISPLD2 CRLF1 CRYAB CSF3 CSPG4 CTSK CTSS CUL4B CYBA CYP1B1 CYP26B1 DDR1 DHCR24 DPP4 DTNA DUSP10 DUSP4 DUSP6 DYNLRB1 DYRK1B E2F1 ECM1 EDN1 EFEMP1 EFNB1 EGR1 EGR2 EMP1 ENC1 EPAS1 EPS8 ERAP2 ERRFI1 ETV5 F2RL2 FAP FMOD FOS FOXP1 FOXQ1 FST FZD4 GADD45B GAS7 GBA1 GBP1 GDF10 GLIS2 GM2A GNG2 GNG5 GPM6B GPNMB GRIK2 GSDME GUCY1B1 HDAC9 HERC6 HEXIM1 HIC1 HK2 HMOX1 HNMT HOXB3 HOXB4 HOXB5 HOXB7 HOXB8 HOXC4 HS6ST1 HSPA2 HSPB1 HSPB7 ID1 ID2 ID3 IER2 IFIH1 IFITM1 IGF2BP3 IGF2R IGFBP2 IGFBP5 IL1B IL1RN IL4R IL7R ITGA2 ITGA3 ITGA6 KANK1 KAZALD1 KCNK15 KCNK2 KCTD15 KIF14 KIF18A KIF20B KIT KLF2 LAMB3 LDB1 LMCD1 MAFB MAGED1 MAPK8IP3 MATN2 MDK MEIS1 MEOX2 MET MFAP4 MFAP5 MFGE8 MGST1 MID1 MIF MKX MMP12 MMP14 MYC MYL9 MYLIP NAMPT NCAM1 NEK2 NES NEXN NFIB NFKBIA NINJ1 NNMT NOTCH3 NPAS1 NRG1 NRN1 NRP2 NTN1 OLFM2 OSR2 OSTM1 OXCT1 OXTR PCDH18 PCSK9 PDE4B PDGFD PDGFRB PKDCC PLA2G4C PLCG1 PLK2 PLXNA3 PLXNB3 PLXNC1 POLR2G POU2F2 PPL PRDM1 PSG4 PSG5 PTN PTPRN PTTG1 RAC2 RDH10 RGCC RHOB RIGI ROR1 RPS6KA2 RSAD2 RSPO3 RUNX3 SALL1 SAT1 SATB1 SEMA4B SEMA5A SERPINB2 SERPINB7 SERPINF1 SERPING1 SFRP1 SGCG SIM2 SLC1A4 SLC29A1 SLIT3 SMPD1 SOD2 SORT1 SOX4 SPOCK1 SPON2 SPRY4 STC2 STMN2 STMN3 STS STX3 TANC1 TBX18 TBX3 TEAD4 TFPI2 TGM2 THBS4 TIPARP TLE3 TMEM176B TNFAIP6 TNFRSF21 TNXB TP53INP2 TPP1 TRIB2 TWIST1 TWIST2 TYRO3 UCHL1 UNC5B UNG VEGFC WNT16 WNT5A ZC3H12A ZMIZ1

Column: pone.0189664.s004.xlsx-DN_vs_control-GO_0044707
Genes (258): ABCA1 ACE ACTG2 ACVR2A ACVRL1 ADAMTS5 ADCY3 ADCY7 ADM2 AEBP1 AGRN AKR1B1 AKR1C3 ALCAM AMPD3 ANGPT1 ANKH ANTXR1 APOD AQP1 ASPM AURKA BDNF BMP2 BOC BST2 C3 CBX5 CCL2 CCN2 CCNB1 CCNB2 CENPE CENPF CHI3L1 CIT CLEC3B CLU CNTNAP1 COL11A1 COL15A1 COL5A3 COL7A1 COL8A2 COMP CRIM1 CRISPLD2 CRLF1 CRYAB CSF3 CSPG4 CTSK CTSS CUL4B CYBA CYP1B1 CYP26B1 DDR1 DHCR24 DPP4 DUSP10 DUSP4 DUSP6 DYNLRB1 DYRK1B E2F1 ECM1 EDN1 EFEMP1 EFNB1 EGR1 EGR2 EMP1 ENC1 EPAS1 EPS8 ERRFI1 ETV5 F2RL2 FAP FMOD FOS FOXP1 FOXQ1 FST FZD4 GADD45B GAS7 GBA1 GBP1 GDF10 GLIS2 GM2A GNG2 GNG5 GPM6B GPNMB GRIK2 GSDME HDAC9 HERC6 HEXIM1 HIC1 HK2 HMOX1 HNMT HOXB3 HOXB4 HOXB5 HOXB7 HOXB8 HOXC4 HS6ST1 HSPB1 ID1 ID2 ID3 IER2 IFIH1 IFITM1 IGF2BP3 IGF2R IGFBP5 IL1B IL1RN IL4R IL7R ITGA2 ITGA3 ITGA6 KANK1 KAZALD1 KCNK15 KCNK2 KCTD15 KIF14 KIF18A KIF20B KIT KLF2 LAMB3 LDB1 MAFB MAGED1 MAPK8IP3 MATN2 MDK MEIS1 MEOX2 MET MFAP4 MFAP5 MFGE8 MGST1 MID1 MIF MKX MMP12 MMP14 MYC MYL9 MYLIP NAMPT NCAM1 NEK2 NES NEXN NFIB NFKBIA NINJ1 NNMT NOTCH3 NPAS1 NRG1 NRN1 NRP2 NTN1 OSR2 OSTM1 OXCT1 OXTR PCDH18 PCSK9 PDE4B PDGFD PDGFRB PKDCC PLCG1 PLK2 PLXNA3 PLXNB3 PLXNC1 POLR2G POU2F2 PPL PRDM1 PTN PTPRN RAC2 RDH10 RGCC RHOB RIGI ROR1 RPS6KA2 RSAD2 RSPO3 RUNX3 SALL1 SAT1 SATB1 SEMA4B SEMA5A SERPINB2 SERPINB7 SERPINF1 SERPING1 SFRP1 SGCG SIM2 SLC29A1 SLIT3 SMPD1 SORT1 SOX4 SPOCK1 SPON2 SPRY4 STC2 STMN2 STMN3 STX3 TANC1 TBX18 TBX3 TEAD4 TFPI2 TGM2 THBS4 TIPARP TLE3 TMEM176B TNFRSF21 TNXB TP53INP2 TPP1 TRIB2 TWIST1 TWIST2 TYRO3 UCHL1 UNC5B UNG VEGFC WNT16 WNT5A ZC3H12A ZMIZ1

Column: pone.0189664.s004.xlsx-DN_vs_control-GO_0031012
Genes (52): ABI3BP ADAMTS5 ADAMTSL1 AEBP1 AGRN CCN2 CCN4 CHI3L1 CLEC3B CLU COL11A1 COL14A1 COL15A1 COL5A3 COL7A1 COL8A2 COMP CPZ CRISPLD2 DPT ECM1 EFEMP1 FMOD HSPB1 ITGA6 KAZALD1 LAMB3 LMCD1 MATN2 MFAP4 MFAP5 MFGE8 MMP12 MMP14 NES NTN1 OLFML2A PODN PTN RPS18 SERPINF1 SFRP1 SLIT3 SPOCK1 SPON1 SPON2 TFPI2 TGM2 THBS4 TNXB VIT WNT16

Column: pone.0189664.s004.xlsx-DN_vs_control-GO_0007155
Genes (101): ABI3BP ACVRL1 ALCAM ANGPT1 ANTXR1 APBB1IP APOD BMP2 BOC CCL2 CCN2 CCN4 CCNB2 CDC42EP1 CNTNAP1 COL14A1 COL15A1 COL5A3 COL7A1 COL8A2 COMP CYP1B1 CYP26B1 DDR1 DPP4 DPT EFNB1 EGR1 EPB41L1 EPDR1 FAP FAT1 FOXP1 FZD4 GBP1 GPM6B GPNMB HSPB1 ID1 IGFBP2 IL1B IL1RN IL4R IL7R ISLR ITGA2 ITGA3 ITGA6 JCAD KANK1 KIF14 KIT LAMB3 LDB1 LPXN MAFB MFAP4 MFGE8 MMP14 MYL9 NCAM1 NEDD9 NINJ1 NOTCH3 NRP2 NTN1 NUAK1 PCDH10 PCDH18 PLEKHA2 PLXNB3 PLXNC1 PPL PRDM1 PTN RAC2 RGCC RHOB RND3 RPL34 RPS26 RSAD2 SATB1 SEMA5A SFRP1 SNED1 SOX4 SPOCK1 SPON1 SPON2 STX3 TGM2 THBS4 TNFAIP6 TNFRSF21 TNIP1 TNXB TYRO3 VEGFC VIT WNT5A

Column: pone.0189664.s004.xlsx-DN_vs_control-GO_0042127
Genes (102): ACE ACVRL1 AKR1B1 AKR1C3 ANGPT1 APOD AQP1 ASPM BMP2 CCL2 CCN2 CCNB1 CDC6 CDCA7L CRLF1 CSF3 CXCL2 CXCL3 CXCL5 CXCL6 CYBA CYP1B1 DDR1 DHCR24 DPP4 DPT E2F1 ECM1 EDN1 EFNB1 EGR1 ERRFI1 ETV5 FAP FOXP1 GNG5 GPNMB GSDME HMOX1 ID1 ID2 IFI30 IFIT3 IFITM1 IGFBP2 IGFBP5 IL1B IL24 IL4R ITGA2 KCNK2 KIF14 KIF20B KIT MAGED1 MARCKSL1 MIF MMP12 MYC NAMPT NES NFIB NFKBIA NOTCH3 NRG1 NRP2 NTN1 NUAK1 OSR2 PDGFD PDGFRB PLXNB3 PODN PRDM1 PTGER2 PTGES PTN PTPRN RAC2 RGCC RPS6KA2 RUNX3 SAT1 SEMA5A SERPINB7 SERPINF1 SFRP1 SKAP2 SLIT3 SOD2 SOX4 STX3 TBX3 TGM2 THBS4 TNFRSF21 TTK TWIST1 VEGFC WNT5A ZMIZ1 ZNF503

Column: pone.0189664.s004.xlsx-DN_vs_control-GO_0008283
Genes (122): ACE ACVR2A ACVRL1 AKR1B1 AKR1C3 ANGPT1 APOD AQP1 ASPM BMP2 BST2 CCL2 CCN2 CCNB1 CDC6 CDCA7L CENPF CKS2 CLU COL8A2 CRLF1 CSF3 CSPG4 CXCL2 CXCL3 CXCL5 CXCL6 CYBA CYP1B1 DDR1 DHCR24 DLGAP5 DPP4 DPT E2F1 ECM1 EDN1 EFNB1 EGR1 EMP1 EPS8 ERRFI1 ETV5 FAP FOXP1 GNG2 GNG5 GPNMB GSDME HMOX1 HOXB4 ID1 ID2 IFI30 IFIT3 IFITM1 IGFBP2 IGFBP5 IL1B IL24 IL4R IL7R ITGA2 KCNK2 KIF14 KIF20B KIT MAGED1 MARCKSL1 MET MIF MMP12 MMP14 MYC NAMPT NES NFIB NFKBIA NOTCH3 NRG1 NRP2 NTN1 NUAK1 OSR2 PDGFD PDGFRB PLK1 PLXNB3 PODN PRDM1 PTGER2 PTGES PTN PTPRN RAC2 RGCC RPS6KA2 RUNX3 SAT1 SATB1 SEMA5A SERPINB7 SERPINF1 SFRP1 SKAP2 SLIT3 SOD2 SOX4 STX3 TBX3 TGM2 THBS4 TNFRSF21 TTK TWIST1 UCHL1 UHRF1 VEGFC WNT16 WNT5A ZMIZ1 ZNF503

Column: pone.0189664.s004.xlsx-DN_vs_control-GO_0005539
Genes (28): ABI3BP ADAMTS5 AGRN CCL2 CCL7 CCN2 CCN4 CLEC3B COL5A3 COMP CRISPLD2 CXCL6 FMOD GPNMB HMMR LAYN MDK NRP2 PCOLCE2 PTN RSPO3 SEMA5A SFRP1 SLIT3 THBS4 TNFAIP6 TNXB VIT

Column: pone.0189664.s004.xlsx-DN_vs_control-GO_0002376
Genes (120): ACE ACVR2A ALCAM AMPD3 ANGPT1 APBB1IP APOD ARPC3 BDKRB1 BST2 C3 CCL2 CCL7 CCNB2 CENPE CFD CLU CSF3 CTSK CTSS CXCL2 CXCL3 CXCL5 CXCL6 CYBA CYP26B1 DPP4 DUSP10 ECM1 EDN1 EFNB1 EGR1 EPAS1 EPS8 ERAP2 FOS FOXP1 FST GBP1 H2BC12 HDAC9 HERC6 HMOX1 HOXB3 HOXB4 HOXB7 HOXB8 ID2 IFI27 IFI30 IFI6 IFIH1 IFIT1 IFIT2 IFIT3 IFITM1 IGFBP2 IK IL1B IL1RN IL24 IL4R IL7R ITGA2 ITGA3 ITGA6 KIF18A KIT KLF2 LDB1 LPXN MAFB MEIS1 MFAP5 MID1 MIF MMP14 MX1 MX2 MYC NCAM1 NFIL3 NFKBIA NIPAL3 OAS1 OAS2 OSTM1 PDE4B PDGFD PLCG1 POU2F2 PRDM1 PTX3 RAC2 RGCC RIGI RSAD2 RUNX3 SATB1 SERPING1 SFRP1 SKAP2 SLC7A8 SLFN11 SOX4 SPON2 SQSTM1 TAPBP THBS4 TIPARP TMEM176B TNFRSF21 TNIP1 TRIM22 TRIM5 TYRO3 UNG VEGFC WNT5A ZC3H12A

Column: pone.0189664.s004.xlsx-DN_vs_control-GO_0006928
Genes (103): ACE ACVRL1 ADCY3 ALCAM ANGPT1 APOD ARPC3 ASPM BDKRB1 BDNF BMP2 BOC BST2 CCL2 CCL7 CCN2 CCNYL1 CENPE CSPG4 CXCL2 CXCL3 CXCL5 CXCL6 CYP1B1 DDR1 DLGAP5 DPP4 DYNLRB1 ECM1 EDN1 EFNB1 EGR2 EPS8 FAP FAT1 FOXP1 GTSE1 HDAC9 HMOX1 HSPB1 ID1 IER2 IFITM1 IGFBP5 IL1B IL24 ITGA2 ITGA3 ITGA6 KANK1 KIF14 KIF18A KIF20A KIF20B KIT LDB1 LY6K MAPK8IP3 MATN2 MDK MEOX2 MET MIF MMP12 MMP14 MYLIP MYO18A NCAM1 NEXN NFIB NRG1 NRP2 NTN1 PDE4B PDGFD PDGFRB PLCG1 PLXNA3 PLXNB3 PLXNC1 PODN PTN RAC2 RGCC RHOB RIGI SEMA4B SEMA5A SERPINF1 SFRP1 SLC7A8 SLIT3 SPOCK1 SPON2 THBS4 TNFAIP6 TWIST1 TYRO3 UCHL1 UNC5B VEGFC WNT5A ZC3H12A

Column: pone.0189664.s004.xlsx-DN_vs_control-GO_0005125
Genes (18): BMP2 CCL2 CCL7 CRLF1 CSF3 CXCL2 CXCL3 CXCL5 CXCL6 EDN1 GDF10 GRN IL1B IL1RN IL24 MIF NAMPT NRG1

Column: pone.0189664.s004.xlsx-DN_vs_control-GO_0030198
Genes (34): ABI3BP ADAMTS5 AGRN ANTXR1 CCN2 COL11A1 COL14A1 COL5A3 COL7A1 COL8A2 COMP CRISPLD2 CTSK CTSS CYP1B1 DDR1 DPP4 DPT FAP FMOD GPM6B ITGA2 ITGA3 ITGA6 KAZALD1 LAMB3 MFAP4 MFAP5 MMP12 MMP14 OLFML2A RGCC TNXB VIT

Column: pone.0189664.s004.xlsx-DN_vs_control-GO_0008201
Genes (22): ABI3BP ADAMTS5 CCL2 CCL7 CCN2 CCN4 CLEC3B COL5A3 COMP CRISPLD2 CXCL6 FMOD GPNMB MDK NRP2 PCOLCE2 PTN RSPO3 SFRP1 SLIT3 THBS4 TNXB

Column: pone.0189664.s004.xlsx-DN_vs_control-GO_0004888
Genes (34): ABCA1 ACVR2A ACVRL1 ANTXR1 BDKRB1 CMKLR2 CRIM1 DDR1 EFEMP1 F2RL2 FZD4 GABBR2 GPR153 GRIK2 IGF2R IL4R IL7R ITGA2 KIT MCOLN1 MET NRP2 OXTR PDGFRB PDGFRL PLXNA3 PLXNB3 PLXNC1 PTGER2 ROR1 SFRP1 SORT1 TNFRSF21 TYRO3

Column: pone.0189664.s004.xlsx-DN_vs_control-GO_1901681
Genes (28): ABI3BP ADAMTS5 AGRN CBS CCL2 CCL7 CCN2 CCN4 CLEC3B COL5A3 COMP CRISPLD2 CXCL6 FMOD FST GPNMB MDK MGST1 NRP2 PCOLCE2 PTGES PTN RSPO3 SEMA5A SFRP1 SLIT3 THBS4 TNXB

Column: pone.0189664.s004.xlsx-Null_vs_control-GO_0044707
Genes (177): ABCC9 ACE ACTG2 ADAMTS1 ADAMTS5 AKR1C1 AMIGO2 AMPD3 ANKRD1 APOE ARHGAP22 ARID5B ARNT2 ASF1B ATF3 BGN BST2 CAV2 CCBE1 CEBPD CHI3L1 COL11A1 COL15A1 COL4A1 COL4A2 COL8A2 CSF2 CSPG4 CSRP2 CTSH CTSS CYGB DAB1 DACT1 DHRS3 DKK1 DUSP1 DUSP4 E2F1 EFEMP1 EGR1 ELN EML1 EMP1 EREG FAT4 FEN1 FHL1 FLT1 FMOD FOS FOSL1 FOXF1 FOXN3 FOXQ1 FST FZD4 FZD7 GADD45B GDNF GFRA1 GLI2 GLIS2 GNG2 GPAM GPC4 GPCPD1 GPR68 GPRC5B HAPLN1 HAS2 HIC1 HOXA11 HOXA13 ICAM1 IFRD1 IGF2 IGFBP7 IL1RN IL6 IRS2 ITGA3 ITGA6 ITPR2 ITPR3 JUN KCNIP3 KCTD15 KIF26B KITLG KRT19 LAMA2 LAMB3 LCP1 LDB2 LGR4 LHX9 LIMS2 LRP5 MAFB MATN2 MCAM MFAP5 MFRP MKNK2 MMD MMP11 MMP12 MN1 NGFR NNMT NOTCH3 NPTX2 NR2F2 NTN1 NTN4 NTNG1 NXN OSR1 OSR2 PANX1 PAWR PCDH18 PDCD1LG2 PDE4B PDE5A PDGFD PHLDB2 PKDCC PLAT PLAUR PLXNB3 POU2F2 PRLR PTGDS RARRES2 RDH10 RGCC RHOJ S100A4 SATB2 SCN9A SEMA3D SERPINB2 SFRP1 SFRP2 SGCG SIM1 SIM2 SIPA1L1 SLC7A11 SMAD3 SOCS3 SPOCK1 SPRY2 SRGN SRPX2 SSTR1 STMN3 STRA6 SULF2 TFAP2A TNFAIP2 TNFRSF1B TNFRSF21 TNFSF4 TNS3 TRIB2 TRPV2 TSHZ1 TUFT1 UNC5B WNT16 WNT2 WNT5B ZFP36 ZNF281

Column: pone.0189664.s004.xlsx-Null_vs_control-GO_0032501
Genes (189): ABCC9 ACE ACTG2 ADAMTS1 ADAMTS5 AKR1C1 AMIGO2 AMPD3 ANKRD1 APOE ARHGAP22 ARID5B ARNT2 ASF1B ATF3 BDKRB2 BGN BST2 CAV2 CCBE1 CEBPD CELF2 CHI3L1 CNN1 COL11A1 COL15A1 COL4A1 COL4A2 COL8A2 CSF2 CSPG4 CSRP2 CTSH CTSS CYGB DAB1 DACT1 DHRS3 DKK1 DUSP1 DUSP4 E2F1 EFEMP1 EGR1 ELN EML1 EMP1 ERAP2 EREG FAT4 FEN1 FHL1 FLT1 FMOD FOS FOSB FOSL1 FOXF1 FOXN3 FOXQ1 FST FZD4 FZD7 GADD45B GDNF GFRA1 GLI2 GLIS2 GNG2 GPAM GPC4 GPCPD1 GPR68 GPRC5B HAPLN1 HAS2 HIC1 HOXA11 HOXA13 ICAM1 IFRD1 IGF2 IGFBP2 IGFBP7 IL1RN IL6 IRS2 ITGA3 ITGA6 ITPR2 ITPR3 JUN KCNIP3 KCNMA1 KCTD15 KIF26B KITLG KRT19 LAMA2 LAMB3 LCP1 LDB2 LGR4 LHX9 LIMS2 LMOD1 LRP5 MAFB MATN2 MCAM MFAP5 MFRP MKNK2 MMD MMP11 MMP12 MN1 NGFR NNMT NOTCH3 NPTX2 NR2F2 NTN1 NTN4 NTNG1 NXN OSR1 OSR2 PANX1 PAWR PCDH18 PDCD1LG2 PDE4B PDE5A PDGFD PHLDB2 PKDCC PLAT PLAUR PLXNB3 POU2F2 PRLR PSG1 PTGDS RARRES2 RDH10 RGCC RHOJ S100A4 SATB2 SCN9A SEMA3D SERPINB2 SFRP1 SFRP2 SGCG SIM1 SIM2 SIPA1L1 SLC7A11 SMAD3 SOCS3 SPOCK1 SPRY2 SRGN SRPX2 SSTR1 STAC STMN3 STRA6 SULF2 TFAP2A TNFAIP2 TNFRSF1B TNFRSF21 TNFSF4 TNS3 TRHDE TRIB2 TRPV2 TSHZ1 TUFT1 UNC5B USP53 WNT16 WNT2 WNT5B ZFP36 ZNF281

Column: pone.0189664.s004.xlsx-Null_vs_control-GO_0031012
Genes (38): ADAMTS1 ADAMTS5 APOE BGN CCBE1 CCN5 CHI3L1 COL11A1 COL14A1 COL15A1 COL4A1 COL4A2 COL8A2 CPZ EFEMP1 ELN FMOD GPC4 HAPLN1 IGFBP7 ITGA6 LAMA2 LAMB3 MATN2 MFAP5 MMP11 MMP12 NTN1 NTN4 RARRES2 SBSN SFRP1 SFRP2 SPOCK1 SPON1 WNT16 WNT2 WNT5B

Column: pone.0189664.s004.xlsx-Null_vs_control-GO_0005578
Genes (33): ADAMTS1 ADAMTS5 BGN CCBE1 CCN5 CHI3L1 COL11A1 COL14A1 COL15A1 COL4A1 COL4A2 COL8A2 CPZ EFEMP1 ELN FMOD GPC4 HAPLN1 ITGA6 LAMA2 LAMB3 MATN2 MFAP5 MMP11 MMP12 NTN1 NTN4 SFRP1 SPOCK1 SPON1 WNT16 WNT2 WNT5B

Column: pone.0189664.s004.xlsx-Null_vs_control-GO_0007155
Genes (67): AMIGO2 CAPG CCL5 CCN5 CCND3 COBLL1 COL14A1 COL15A1 COL8A2 DAB1 EGR1 EPDR1 FAT4 FOXF1 FZD4 FZD7 GLI2 GPAM GPRC5A HAPLN1 HAS2 ICAM1 IGF2 IGFBP2 IGFBP7 IL1RN IL6 ITGA3 ITGA6 JAM2 JCAD KIF26B KITLG LAMA2 LAMB3 LCP1 LIMS2 LMO7 MAFB MCAM MICA MUC1 NEDD9 NOTCH3 NT5E NTN1 NUAK1 PAWR PCDH18 PDCD1LG2 PDE5A PHLDB2 PLXNB3 PRLR RGCC RGMB RPS26 SFRP1 SFRP2 SLC7A11 SMAD3 SPOCK1 SPON1 SRPX2 SVEP1 TNFRSF21 TNFSF4

Column: pone.0189664.s004.xlsx-Null_vs_control-GO_0033993
Genes (38): ANKRD1 ARNT2 CCL5 CSF2 CTSH CXCL2 CXCL3 CXCL5 CXCL6 DKK1 DUSP1 E2F1 FOS FOSB FOSL1 FZD4 FZD7 GNAI1 ICAM1 IGFBP2 IGFBP7 IL1RN IL6 JUN NGFR NR2F2 OSR1 PDE4B PLSCR4 PTGDS SFRP1 SSTR1 TNFRSF1B TNFRSF21 TNFSF4 WNT2 WNT5B ZFP36

Column: pone.0189664.s004.xlsx-Null_vs_control-GO_0008283
Genes (82): ABCC4 ACE ADAMTS1 APOE ARNT2 ATF3 BCAT1 BST2 CAV2 CCL5 CCND3 CDC6 CDK2 CNN1 COL8A2 CSF2 CSPG4 CTSH CXCL2 CXCL3 CXCL5 CXCL6 E2F1 EGR1 ELN EML1 EMP1 EREG FAT4 FLT1 FOSL1 FOXF1 FZD7 GDNF GLI2 GNG2 GPAM GPC4 HAS2 IGF2 IGFBP2 IGFBP7 IL6 IRS2 JUN KITLG LGR4 LHX9 LIMS2 LRP5 MMP12 NGFR NOTCH3 NR2F2 NTN1 NUAK1 OSR1 OSR2 PAWR PDCD1LG2 PDE5A PDGFD PLXNB3 PTGDS RGCC SFRP1 SFRP2 SHCBP1 SMAD3 SPRY2 SSTR1 SULF2 TCF19 TFAP2A TNFRSF1B TNFRSF21 TNFSF4 TNS3 UHRF1 WNT16 WNT2 ZFP36

Column: pone.0189664.s004.xlsx-Null_vs_control-GO_0030198
Genes (28): ADAMTS5 BGN COL11A1 COL14A1 COL4A1 COL4A2 COL8A2 CTSS ELN FMOD FOXF1 HAPLN1 HAS2 ICAM1 ITGA3 ITGA6 JAM2 LAMA2 LAMB3 LCP1 MFAP5 MMP11 MMP12 PHLDB2 RGCC SFRP2 SMAD3 SULF2

Column: pone.0189664.s004.xlsx-Null_vs_control-GO_0042127
Genes (66): ABCC4 ACE ADAMTS1 APOE ARNT2 ATF3 CAV2 CCL5 CDC6 CDK2 CNN1 CSF2 CTSH CXCL2 CXCL3 CXCL5 CXCL6 E2F1 EGR1 EREG FLT1 FOSL1 FOXF1 FZD7 GDNF GLI2 GPAM HAS2 IGF2 IGFBP2 IGFBP7 IL6 IRS2 JUN KITLG LIMS2 LRP5 MMP12 NGFR NOTCH3 NR2F2 NTN1 NUAK1 OSR1 OSR2 PAWR PDCD1LG2 PDE5A PDGFD PLXNB3 PTGDS RGCC SFRP1 SFRP2 SHCBP1 SMAD3 SPRY2 SSTR1 SULF2 TFAP2A TNFRSF1B TNFRSF21 TNFSF4 TNS3 WNT2 ZFP36

Column: pone.0189664.s004.xlsx-Null_vs_control-GO_0005201
Genes (12): BGN CHI3L1 COL11A1 COL14A1 COL15A1 COL4A1 COL4A2 COL8A2 ELN HAPLN1 MFAP5 TUFT1

Column: pone.0189664.s004.xlsx-Null_vs_control-GO_0016477
Genes (54): ACE APOE ARID5B BST2 CCBE1 CCL5 CH25H CSPG4 CTSH CXCL2 CXCL3 CXCL5 CXCL6 CYGB DAB1 FLT1 FOXF1 GDNF HAS2 HSD3B7 ICAM1 IL6 IRS2 ITGA3 ITGA6 JAM2 JUN KITLG LAMA2 LCP1 LDB2 LRP5 MATN2 MCAM MMP12 NR2F2 NTN1 PDE4B PDGFD PHLDB2 PLAT PLXNB3 RARRES2 RGCC SATB2 SEMA3D SFRP1 SFRP2 SLC7A11 SMAD3 SPOCK1 SRPX2 TNS3 WNT5B

Column: pone.0189664.s004.xlsx-Null_vs_control-GO_0005102
Genes (51): ACE ADAMTS5 APOE ARNT2 BDKRB2 CCL5 CCN5 CSF2 CXCL2 CXCL3 CXCL5 CXCL6 DKK1 EFEMP1 EREG FZD7 GDF15 GDNF GFRA1 GNAI1 GPRC5B ICAM1 IGF2 IGFBP2 IL1RN IL6 IRS2 ITGA3 ITGA6 KITLG LAMA2 MICA NCOA7 NETO2 PANX1 PDGFD PLAT PLAUR PLSCR4 RARRES2 S100A4 SEMA3D SFRP1 SFRP2 SIPA1L1 SMAD3 SRPX2 TNFSF4 WNT16 WNT2 WNT5B

Column: pone.0189664.s004.xlsx-Null_vs_control-GO_0001775
Genes (36): APOE BST2 CCL5 CCND3 CSF2 CYGB EGR1 FOXF1 FZD7 GLI2 GNG2 GPAM ICAM1 IGF2 IGFBP2 IL13RA2 IL6 IRS2 ITPR2 ITPR3 JUN LCP1 MAFB MICA MILR1 PAWR PDCD1LG2 PDE5A POU2F2 PRLR RGCC SFRP1 SLC7A11 SMAD3 TNFRSF21 TNFSF4

Column: pone.0189664.s004.xlsx-Null_vs_control-GO_0022414
Genes (39): ACE ADAMTS1 ARID5B ASF1B CDK2 CSF2 DUSP1 E2F1 EGR1 EREG FOS FOSB FOSL1 FZD4 GLI2 HAS2 HOXA11 ICAM1 IGFBP2 IGFBP7 ITGA3 KITLG KRT19 LGR4 LHX9 LY6K NR2F2 OSR1 PDE5A PRLR PSG1 PTGDS RDH10 SFRP1 SFRP2 SOCS3 SSTR1 STRA6 WNT2

Column: pone.0189664.s004.xlsx-Null_vs_control-GO_0031225
Genes (9): BST2 GAS1 GFRA1 GPC4 LY6K NT5E NTNG1 PLAUR RGMB

Column: pone.0189664.s004.xlsx-DN_vs_Null-GO_0006271
Genes (15): FEN1 GINS1 GINS2 GINS4 LIG1 PARP1 PCNA POLA1 POLA2 POLD1 POLD3 PRIM1 PRIM2 RFC3 RNASEH2A

Column: pone.0189664.s004.xlsx-DN_vs_Null-GO_0032501
Genes (387): ABCC9 ACE ACTA2 ACTC1 ACVRL1 ADAM15 ADAM19 ADAMTS1 ADAMTS5 AGPAT5 AGRN AK4 AKAP9 AKIRIN2 AKR1B1 ALCAM AMIGO2 AMY2B ANGPT1 ANGPTL2 ANGPTL4 ANK2 ANKRD1 ANTXR1 APH1A APOD APOE AQP1 ARHGAP22 ASF1B ATF3 ATOH8 AZI2 B4GALT2 BCAS3 BDKRB1 BDKRB2 BDNF BGN BPTF BRCA1 CAPRIN2 CBX5 CCBE1 CCDC14 CCL2 CCND1 CCNYL1 CDH2 CDKN1B CDKN2D CEBPD CITED2 CLEC3B CLN6 CLU CNGA3 CNN1 CNTNAP1 COL15A1 COL4A1 COL4A2 COL5A3 COL7A1 COL8A2 COMP CREBRF CRIM1 CRLF1 CRYAB CSRP2 CUL4B CUX1 CYGB CYP26B1 DAAM1 DAB1 DACT1 DCLK2 DDR1 DDX60 DHCR24 DHRS3 DKK1 DMPK DONSON DUSP1 DUSP5 DUSP6 DYNC2H1 DYRK1B E2F1 E2F8 EFNB1 EGFL7 EGR1 EGR2 EHD3 EIF4A3 ELN EML1 EMP1 EMP2 ENPP1 EPAS1 EPHA2 EPHA5 ERAP2 EREG ERRFI1 ESCO2 ETV5 EXO1 F2RL2 F3 FANCG FAP FAT4 FBL FEN1 FIGNL1 FJX1 FLT1 FMN2 FNIP1 FOS FOSB FOXF1 FZD1 FZD2 G6PD GAS7 GBA1 GBP1 GDF10 GFRA1 GINS1 GINS4 GLI2 GNG5 GNPNAT1 GPAM GPC4 GPM6B GPNMB GPRC5B GPRIN1 GPX4 GRIK2 GSDME HAS2 HELLS HERC6 HEXIM1 HIVEP1 HMOX1 HNRNPAB HOXA11 HOXA13 HS6ST1 HSD11B1 HSPA2 HSPB1 HSPB7 ICAM1 ID1 ID2 ID3 IER2 IFIH1 IFITM1 IFRD1 IFT81 IGF2R IGFBP5 IGFBP7 IL1B IL6 IL7R INHBA IRS2 ITGA1 ITGA11 ITGA4 ITPR3 JUNB KAZN KCNMA1 KDM5B KDM6B KIF26B KLF13 KLF6 KRT19 L3MBTL3 LAMA2 LAMB3 LCP1 LDB1 LDB2 LGR4 LHX9 LITAF LMOD1 LRP5 LRP6 LUM LY96 MANF MAPK8IP3 MCAM MCM8 MDK MDM2 MEIS1 MEIS2 MEOX2 MFAP5 MFGE8 MID1 MIF MKX MMP11 MMP12 MN1 MSH2 MTHFD1 MYC MYL9 MYLK NASP NCAM1 NCAPG2 NEXN NFAT5 NGFR NINJ1 NISCH NPTX2 NR2F2 NRG1 NRN1 NTN4 NUDT1 NXN OGDH OSGIN1 OSR1 OSTM1 OXCT1 OXTR PAK1 PARK7 PARP1 PBX1 PBXIP1 PCNA PDE4B PDE5A PDLIM7 PENK PHF21A PHLDB2 PLA2G4C PLAT PLCG1 PLEKHA5 PLK2 PNP POLR2A POLR2G PPAT PPL PREX1 PRLR PSG1 PSG4 PTGDS PTGS2 PTN PTPRJ PTPRK PTPRM PTPRN RAB8B RAC2 RARRES2 RB1CC1 RBPJ RECQL4 RERE RHOJ RIGI RPL38 RPL39L RPL7L1 RPS6KA2 RRM1 RSPO3 RSPO4 RUVBL1 S100A4 S100A6 SATB1 SCN9A SDC4 SEMA3A SEMA3B SEMA3D SEMA3F SEMA4B SEMA5A SERPINB7 SFRP1 SFRP2 SHROOM3 SIM1 SIPA1L1 SIPA1L3 SIX1 SIX4 SLC1A4 SLC29A1 SLC7A11 SMARCA1 SMARCD3 SMC1A SMPD1 SNRPE SOCS1 SOCS3 SORT1 SOX4 SPRY2 SPRY4 SRPX2 SSPN STC2 STMN2 STRA6 SULF1 SULF2 TANC1 TBK1 TBL1XR1 TBX3 TENM3 TFAP2A TFPI2 TGFB1 TGM2 THBS4 TIMELESS TIPARP TNFAIP2 TNFAIP6 TNFRSF1B TNIK TNS3 TNXB TP53INP2 TPP1 TRHDE TRIP13 TSHZ1 TSPO TWIST2 TXNRD3 TYRO3 UBA7 UCHL1 ULK1 UMPS UNG USP1 USP53 VAMP5 WNT2 WNT5A ZBTB18 ZC3H12A ZFP36 ZHX2 ZMIZ1 ZMYM2 ZNF281 ZSWIM6

Column: pone.0189664.s004.xlsx-DN_vs_Null-GO_0044707
Genes (358): ABCC9 ACE ACTA2 ACTC1 ACVRL1 ADAM15 ADAM19 ADAMTS1 ADAMTS5 AGPAT5 AGRN AK4 AKAP9 AKIRIN2 AKR1B1 ALCAM AMIGO2 AMY2B ANGPT1 ANGPTL2 ANGPTL4 ANK2 ANKRD1 ANTXR1 APH1A APOD APOE AQP1 ARHGAP22 ASF1B ATF3 ATOH8 AZI2 B4GALT2 BCAS3 BDNF BGN BPTF BRCA1 CAPRIN2 CBX5 CCBE1 CCDC14 CCL2 CCND1 CDH2 CDKN1B CEBPD CITED2 CLEC3B CLU CNTNAP1 COL15A1 COL4A1 COL4A2 COL5A3 COL7A1 COL8A2 COMP CRIM1 CRLF1 CRYAB CSRP2 CUL4B CUX1 CYGB CYP26B1 DAAM1 DAB1 DACT1 DCLK2 DDR1 DDX60 DHCR24 DHRS3 DKK1 DMPK DONSON DUSP1 DUSP5 DUSP6 DYNC2H1 DYRK1B E2F1 E2F8 EFNB1 EGFL7 EGR1 EGR2 EHD3 EIF4A3 ELN EML1 EMP1 EMP2 ENPP1 EPAS1 EPHA2 EPHA5 EREG ERRFI1 ESCO2 ETV5 EXO1 F2RL2 F3 FANCG FAP FAT4 FBL FEN1 FIGNL1 FJX1 FLT1 FMN2 FNIP1 FOS FOXF1 FZD1 FZD2 G6PD GAS7 GBA1 GBP1 GDF10 GFRA1 GINS1 GINS4 GLI2 GNG5 GNPNAT1 GPAM GPC4 GPM6B GPNMB GPRC5B GPRIN1 GPX4 GRIK2 GSDME HAS2 HELLS HERC6 HEXIM1 HIVEP1 HMOX1 HNRNPAB HOXA11 HOXA13 HS6ST1 HSD11B1 HSPB1 ICAM1 ID1 ID2 ID3 IER2 IFIH1 IFITM1 IFRD1 IGF2R IGFBP5 IGFBP7 IL1B IL6 IL7R INHBA IRS2 ITGA1 ITGA11 ITGA4 ITPR3 JUNB KAZN KDM5B KDM6B KIF26B KLF13 KLF6 KRT19 L3MBTL3 LAMA2 LAMB3 LCP1 LDB1 LDB2 LGR4 LHX9 LITAF LRP5 LRP6 LUM LY96 MANF MAPK8IP3 MCAM MDK MDM2 MEIS1 MEIS2 MEOX2 MFAP5 MFGE8 MID1 MIF MKX MMP11 MMP12 MN1 MSH2 MTHFD1 MYC MYL9 MYLK NASP NCAM1 NCAPG2 NEXN NFAT5 NGFR NINJ1 NPTX2 NR2F2 NRG1 NRN1 NTN4 NUDT1 NXN OGDH OSGIN1 OSR1 OSTM1 OXCT1 OXTR PAK1 PARK7 PARP1 PBX1 PBXIP1 PCNA PDE4B PDE5A PDLIM7 PENK PHF21A PHLDB2 PLAT PLCG1 PLEKHA5 PLK2 PNP POLR2A POLR2G PPAT PPL PREX1 PRLR PTGDS PTGS2 PTN PTPRK PTPRM PTPRN RAB8B RAC2 RARRES2 RB1CC1 RBPJ RECQL4 RERE RHOJ RIGI RPL38 RPL7L1 RPS6KA2 RRM1 RSPO3 RSPO4 S100A4 S100A6 SATB1 SCN9A SDC4 SEMA3A SEMA3B SEMA3D SEMA3F SEMA4B SEMA5A SERPINB7 SFRP1 SFRP2 SHROOM3 SIM1 SIPA1L1 SIPA1L3 SIX1 SIX4 SLC29A1 SLC7A11 SMARCA1 SMARCD3 SMC1A SMPD1 SNRPE SOCS1 SOCS3 SORT1 SOX4 SPRY2 SPRY4 SRPX2 STC2 STMN2 STRA6 SULF1 SULF2 TANC1 TBK1 TBL1XR1 TBX3 TENM3 TFAP2A TFPI2 TGFB1 TGM2 THBS4 TIMELESS TIPARP TNFAIP2 TNFRSF1B TNIK TNS3 TNXB TP53INP2 TPP1 TSHZ1 TSPO TWIST2 TXNRD3 TYRO3 UBA7 UCHL1 ULK1 UMPS UNG USP1 VAMP5 WNT2 WNT5A ZBTB18 ZC3H12A ZFP36 ZHX2 ZMIZ1 ZMYM2 ZNF281 ZSWIM6
